Gene lists read by software from the paper's tables and supplementary files (Rummagene). Names were converted to human gene symbols, whatever the organism studied; row order is not kept.

Genes (533): AARS2, ABCB10, ABCC2, ABCC4, ABHD11, ABHD14B, ABRAXAS1, ACAT2, ACLY, ACO1, ACSS2, ACVR1, ACYP1, ADI1, AFAP1, AGPS, AGRN, AHSG, AIFM2, AK1, AKAP8, AKR1A1, AKR1B10, AKR1C1, ALDH1A1, ALDH1L2, ALDH2, ALDH3A1, ALDOA, ALDOC, ANK1, ANKS1B, ANXA1, ANXA4, ANXA5, ARHGAP10, ARHGEF2, ARL3, ARMC7, ARPP19, ASB9, ASL, ASNS, ATAD3A, ATAD3B, ATOX1, AURKA, BAZ1B, BICD1, BID, BLTP2, BLVRA, BNIP3, BRIX1, BYSL, BZW1, C11orf98, C1QBP, C1orf35, CAPG, CAPN1, CARHSP1, CASP3, CASP7, CAST, CBFB, CBR3, CBX1, CBX3, CCDC25, CCN2, CCNL1, CCS, CD2BP2, CD55, CD9, CEBPZ, CEMIP2, CEP126, CERT1, CFAP36, CHCHD5, CHD3, CHMP2B, CIRBP, CKB, CLN6, CMBL, CMPK1, COL28A1, COQ3, COQ5, COX20, COXFA4, CPLX2, CPPED1, CPT1A, CRYAB, CSF2RA, CSTB, CUTA, CYB5R1, CYP1B1, CYP4F11, CYP51A1, DAP, DAP3, DBI, DBN1, DCHS2, DDAH2, DDT, DDX10, DDX18, DDX21, DDX24, DDX27, DDX28, DDX31, DDX51, DDX54, DDX56, DHCR24, DHTKD1, DHX37, DIMT1, DKC1, DNER, DNTTIP2, DPP3, DPYSL2, DPYSL5, DUSP3, DYNLT3, EBNA1BP2, ECE1, ECI1, EFEMP1, EFHD2, EGFR, EGLN1, EHMT1, EMG1, ENDOG, ENG, ENO2, EP400, EPB41, EPHA5, ERG28, ERO1A, EXOSC10, EXOSC2, EXOSC5, EXOSC6, EXOSC8, FABP5, FADS1, FADS2, FAM114A1, FAS, FASN, FBL, FDFT1, FDPS, FECH, FGF2, FKBP1A, FN1, FNDC3B, FSCN1, FTH1, FTL, FTSJ3, G6PD, GADD45GIP1, GALK1, GALNT10, GAMT, GAPDH, GAR1, GDA, GDI1, GEMIN8, GFM1, GIT1, GLRX, GLS, GNL3, GPATCH4, GPI, GPRC5A, GPRIN3, GPX1, GPX8, GRB2, GRSF1, GSTM3, GTPBP3, GYS1, H1-0, H1-10, H1-2, H1-5, H2AZ1, H2BC11, H2BC12, H3-3A, H4C1, HAX1, HBA2, HBB, HDAC6, HEATR1, HEBP2, HECTD3, HFE, HINT2, HK2, HMGCS1, HMOX1, HNRNPA0, HSD17B7, HSPA9, HSPB1, HVCN1, IDH1, IDI1, IGFBP3, INTS6, ISG20, IST1, ITGA3, ITPK1, KCNAB2, KIF2C, KYNU, LCLAT1, LDHA, LDLR, LLPH, LMNB2, LONP1, LRP1, LRPPRC, LRRC20, LSS, LXN, LYPLA2, MACROH2A1, MALRD1, MAPRE2, MAZ, MCM2, MCM4, MCM5, MCUR1, MDH1, MDN1, MED12, MED8, MEMO1, MEPCE, METTL9, MFN1, MLKL, MPI, MRPL1, MRPL11, MRPL13, MRPL14, MRPL17, MRPL18, MRPL19, MRPL2, MRPL23, MRPL24, MRPL28, MRPL3, MRPL30, MRPL38, MRPL4, MRPL40, MRPL41, MRPL45, MRPL46, MRPL47, MRPL50, MRPL55, MRPL57, MRPL9, MRPS10, MRPS12, MRPS14, MRPS16, MRPS17, MRPS18B, MRPS26, MRPS30, MRPS31, MRPS33, MRPS34, MRPS35, MRPS5, MRPS6, MRRF, MT2A, MTA3, MTHFD1L, MTHFD2, MTPN, MTREX, MVP, MYBBP1A, MYEF2, NAMPT, NCAPG2, NDC1, NDRG1, NEDD1, NEDD8-MDP1, NFKB1, NFKB2, NFU1, NFXL1, NHP2, NIBAN1, NIBAN2, NIFK, NOC2L, NOC3L, NOL10, NOL3, NOL6, NOM1, NOP10, NOP14, NOP16, NOP53, NOP56, NOP58, NOTCH2, NPM1, NR0B1, NSA2, NSUN5, NT5C2, NT5E, NUDCD2, NUDT1, NUDT3, NUSAP1, NVL, OLFML2A, OXSR1, P4HA2, P4HTM, PARN, PCBD1, PCBD2, PCBP3, PCF11, PCK2, PCYT2, PDCD11, PDXP, PEBP1, PES1, PGK1, PGM1, PHPT1, PJA2, PKM, PLAUR, PLCB1, PNPT1, POLR1A, POLR1B, POM121C, PPAN-P2RY11, PPIA, PPIL4, PPM1A, PPME1, PPP1R9B, PRDX2, PRKCA, PRNP, PRPF6, PSIP1, PSMD10, PTCD3, PTER, PTGR1, PTPRD, PTPRJ, PUM3, PUS1, PVR, PYCR1, PYGB, PYGL, RAB39B, RABGGTA, RBM3, RBM34, RBM42, RCL1, RCN2, REEP4, REXO4, RIOX1, RRP1, RRP12, RRP15, RRP7A, RSL1D1, S100A11, S100A13, S100A16, S100A4, S100A6, S100P, SCARA5, SCD, SCGN, SDAD1, SDE2, SEC63, SELENBP1, SERPINB2, SERPINB8, SFN, SGPL1, SH2D2A, SH3BGRL, SH3BGRL3, SH3KBP1, SLC16A1, SLC1A4, SLC1A5, SLC25A19, SLC27A2, SLC29A1, SLC2A3, SLC38A1, SLC3A2, SLC7A1, SLC7A5, SLIRP, SLX9, SMAP1, SMARCC1, SMARCD1, SNIP1, SNU13, SOAT1, SOD2, SP100, SPECC1, SQLE, STOML2, STX12, SULT1A4, SUN1, SUPT3H, SURF6, TADA3, TARBP1, TAX1BP3, TBC1D17, TBCA, TCEA1, TCOF1, TESC, TEX10, TFB2M, TFRC, TGFB2, TGFBI, THOC7, TIMCC, TIMM44, TIMM50, TIMM8B, TIMM9, TKFC, TMEM100, TMEM161A, TMEM33, TMSB10, TMSB4X, TMX3, TNFAIP3, TNFRSF10A, TOP1, TOP2A, TOR3A, TPI1, TPK1, TPX2, TRADD, TRAFD1, TRIM33, TRMT61A, TRMT61B, TRRAP, TSC22D1, TXN, TXNDC17, TYMP, UBR3, UGP2, UHRF1, URB2, USP39, UTP14A, UTP20, UXS1, VDAC2, VDAC3, VKORC1L1, VPS37B, VTN, VWA8, WBP2, WDR43, WDR44, XRN2, ZCCHC8, ZFHX3, ZFR, ZMYND8
Column: 13046_2023_2641_MOESM5_ESM.xlsx-DEP_H460_3D_SM_vs_2D-Protein_ID
Caption: absolute log2 |FC|> 1 and a p-value < 0.01, we identified a total of **5**  Additional file 5: Table S5. Proteomic data

Genes (412): AACS, ABCB10, ABHD12, ABHD14B, ACAP2, ACOT9, ACTN1, ACTN4, ACVR1, ACY1, ACYP1, ADI1, AGPAT2, AGRN, AHCYL2, AK1, AKR1A1, AKR1B10, AKR1C1, AKR1C3, AKT1, ALDH1L2, ALDH3A1, ALDOA, ALDOC, AMPD2, ANK1, ANXA1, ANXA3, ANXA4, APPL1, ARHGAP18, ARHGEF2, ARL3, ARMC7, ARPP19, ASAH1, ASB9, ASNS, ASS1, ATOX1, ATP1A1, ATP1B1, ATP1B3, BICD1, BID, BOP1, BPNT1, C11orf68, C12orf57, CA12, CAPN1, CARHSP1, CASP7, CAST, CBFB, CBR1, CBR3, CBX1, CCPG1, CCS, CD9, CDC42EP4, CDCA2, CDK1, CDKN1B, CEP126, CERS2, CERT1, CHCHD5, CHD1, CHD3, CHMP1B, CLNS1A, CMBL, CMPK1, CNTN1, COL28A1, COQ8A, CPLX2, CPNE2, CPPED1, CRIP1, CRIP2, CRKL, CST3, CSTB, CTNNAL1, CTNND2, CTSL, CTSZ, CUTA, CXCL8, CYP4F11, CZIB, DAG1, DAP, DAP3, DBI, DBN1, DBR1, DDT, DDX21, DDX56, DIMT1, DPCD, DPP3, DPYSL3, ECT2, EGFR, EGLN1, ELOVL1, ELOVL5, EMG1, ENO1, ENO2, ERAL1, ESD, FABP5, FADS2, FAM107B, FARS2, FAS, FASTKD2, FDPS, FKBP1A, FN1, FN3KRP, FSCN1, FSTL4, FTH1, FTL, G6PD, GAA, GALC, GALK1, GALNT10, GALNT2, GAPDH, GBE1, GCLC, GFM1, GIT1, GLOD4, GLRX, GM2A, GNL3, GNPDA2, GPATCH4, GPI, GPRC5A, GPRIN3, GPX8, GRK2, GRN, GRPEL2, GSTM1, GSTM3, GSTM4, GSTP1, GTF2I, GYS1, H1-0, H1-2, H1-5, H2BC11, H2BC12, HAX1, HBB, HCLS1, HEATR1, HEBP2, HINT1, HMGCS1, HMOX1, HPRT1, HSPA13, HSPB1, HSPB6, HVCN1, IDI1, IFRD1, IFT25, IGFBP3, IGSF8, IL18R1, IREB2, ISG20, IST1, ITGA3, ITGA6, ITGB1, ITPA, ITPK1, ITPRIP, JPT2, KAT7, KCNAB2, KIF23, KIF2C, KIFC3, KYNU, LAMA1, LAMA5, LAMB1, LANCL1, LDHA, LEPROT, LGALS3BP, LLPH, LRP1, LRPPRC, LTF, LXN, LYPLA2, MACROH2A1, MAN2A1, MAPRE2, MCAM, MCC, MCUR1, MDH1, MED29, MEMO1, MIMS2, MLLT1, MPHOSPH8, MRPL23, MRPL24, MRPL28, MRPL3, MRPL41, MRPL47, MRPL53, MRPS6, MT2A, MTHFD2, MTPN, MVP, MYOF, NCEH1, NCKIPSD, NDRG1, NEDD8-MDP1, NES, NFKB1, NIBAN1, NIBAN2, NOC4L, NOL10, NOL3, NOL6, NOP14, NOP53, NPEPPS, NQO1, NSA2, NSUN5, NUDCD2, NUDT3, OLFML2A, OSBPL3, P4HA2, PAFAH1B3, PARK7, PCBD1, PCK2, PDCD4, PDE1C, PDE3A, PDE4D, PDK3, PEBP1, PFKL, PFN1, PGAM1, PGK1, PGK2, PGLS, PGM1, PHPT1, PIN4, PISD, PJA2, PKM, PLCB1, PLEC, PMVK, POM121C, PPAN-P2RY11, PPIA, PPIL3, PPM1A, PPME1, PRDX1, PRDX2, PRKCA, PRNP, PTGR1, PTPRD, PTPRJ, PTRHD1, PVR, PYCR1, PYCR2, PYGL, RAB32, RAB39B, RABL6, RBBP9, RBM19, RBM22, RBPJ, RCL1, REXO4, RICTOR, RNASEH2B, ROCK1, RPL22L1, RTN1, RTN3, RTN4, S100A11, S100A4, S100P, SAFB2, SCARA5, SDE2, SEC63, SECISBP2, SELENBP1, SERPINB2, SFN, SGPL1, SH3BGRL, SH3BGRL3, SH3KBP1, SIL1, SLC1A4, SLC1A5, SLC29A1, SLC30A1, SLC31A1, SLC35F6, SLC38A1, SLC38A5, SLC3A2, SLC4A2, SLC4A7, SLC6A6, SLC7A1, SLC7A5, SLFN5, SLIRP, SNIP1, SOD1, SRI, SRPRA, SSRP1, STAT3, STXBP6, SULT1A4, SVIL, TAF5, TARBP1, TBC1D13, TBC1D4, TFB1M, TGFB2, TGFBI, TIMM44, TKFC, TMA7, TMEM100, TMEM192, TMEM245, TMSB10, TMSB4X, TMX3, TNFRSF10A, TNFRSF10B, TNS2, TOP1, TOP2A, TPD52L1, TPI1, TRADD, TRAF2, TRIM47, TRPV2, TSC22D1, TXN, TXNDC17, TYMP, UBL5, UBR3, UCHL1, UGP2, USP17L11, UTP20, UTP25, VDAC1, VDAC2, VDAC3, VIM, WBP2, WDR43, XPR1, YY1, ZFHX3, ZFR, ZMPSTE24
Column: 13046_2023_2641_MOESM5_ESM.xlsx-DEP_H460_3D_FBS_low_vs_2D-Protein_ID
Caption: absolute log2 |FC|> 1 and a p-value < 0.01, we identified a total of **5**  Additional file 5: Table S5. Proteomic data

Genes (213): ACHE, ACSF2, ADIRF, AHSG, AKAP1, AKT1, ALAD, ALDOA, ALDOC, AMBP, ANKRD46, ARID4B, ATL2, ATP6V0D1, BCAS1, CA12, CALML5, CAP1, CAPG, CAPNS1, CBR4, CEACAM5, CHCHD3, CHCHD6, CHDH, CHMP4B, CHMP5, CLPB, COG8, COLGALT1, COPG2, CORO1A, COXFA4, CRABP2, CRAT, CSF1, CSNK2B, CSTF2T, CTBS, CYP2A7, CYP51A1, DARS2, DBI, DBNL, DDR1, DDX5, DHRS7B, DIP2B, DNAJB14, DR1, DYNC1I2, EFL1, EMD, ENO1, ENO2, EPHA1, EPS8L1, EZR, FAH, FAM91A1, FBXO2, FKBP9, FN1, FTH1, FTL, G6PD, GAPDHS, GDPD1, GFRA1, GGACT, GGCT, GLRX, GLTP, GNPNAT1, GOPC, GPX4, GRB2, GSN, GYG1, H3-3A, HACD3, HEBP2, HINT2, HLA-A, HSBP1, HSPA9, HSPB8, IARS2, IDS, IGF1R, ILF2, IMMT, INTS1, IPO11, IRGQ, L2HGDH, LAD1, LAMB1, LARS1, LOC102724023, LYPD3, MAN2A1, MAP2K3, MARK2, MCCC2, ME1, MEA1, MIA3, MINDY3, MLPH, MMUT, MRPL24, MRPL4, MRPL41, MRPL57, MRPL9, MRPS2, MRPS9, MT-CO2, MTX3, MVD, NAGK, NDUFA13, NDUFS1, NDUFS3, NDUFV1, NDUFV3, NLN, NOL3, NONO, NOPCHAP1, NT5C2, NT5DC1, NUB1, NUMA1, NUP210, OPA1, OSBPL2, PADI3, PDCD11, PDE4DIP, PDXK, PDZD11, PGAM4, PLIN3, PPP1R3D, PRKCI, PTPN23, PTRH2, PUS1, PXDN, PYCARD, QPRT, RAB27B, RABAC1, RGPD5, RPL36A, RPL37, RPS17, RPS23, RPS6, RPS8, RPS9, S100A11, S100A16, S100A6, S100P, SARS2, SCIN, SCRN2, SEPHS2, SERAC1, SERPINB6, SF3B3, SH2D4A, SH3BGRL, SH3BGRL3, SH3GLB2, SLC12A2, SLC27A3, SLC30A9, SLCO2A1, SNCG, SPINT1, SPRYD4, SRC, STAT2, SUCO, SULT1A1, SYNE2, SYVN1, TAPBPL, TBC1D15, TBC1D24, TCEAL3, TFB2M, TFF3, TMEM132A, TMPO, TMT1A, TNFRSF18, TOM1L2, TPM2, TSFM, TXNRD1, UQCRC1, VASP, WASHC4, WDR17, WDR44, XIRP2, YES1, YTHDC1
Column: 13046_2023_2641_MOESM5_ESM.xlsx-DEP_MCF7_3D_SM_vs_2D-Protein_ID
Caption: absolute log2 |FC|> 1 and a p-value < 0.01, we identified a total of **5**  Additional file 5: Table S5. Proteomic data

Genes (219): ABCF2, ACBD7, ACP1, ACSF2, ACYP2, ADIRF, AFP, AHSG, AKR1A1, AKR7A2, ALB, ALDOA, ALDOC, AMBP, ARID4B, ARPP19, BACC1, BKGD, C11orf68, C12orf57, CA8, CAPS, CARHSP1, CCDC127, CDS2, CHCHD6, CHMP3, CHMP4A, CHMP4B, CHMP5, CLIC4, CLPTM1L, COLGALT1, COMMD2, CRK, CRKL, CTH, CYREN, DBI, DBN1, DDX46, DNAJA3, DR1, EMD, ENO1, ENO2, ENSA, EPCAM, ESD, FAH, FAM91A1, FBP1, FBP2, FKBP1A, FKBP9, GABPB1, GALM, GAPDH, GATD1, GCHFR, GGACT, GGCT, GGPS1, GLOD4, GNPDA1, GNPNAT1, GON7, GSS, GSTO1, GTF2H2, GXYLT1, HAX1, HEBP2, HLA-A, HNRNPD, HSBP1, HSPA2, HSPB8, IAH1, IFI35, IMMT, IMPA1, ISOC1, ISYNA1, ITPK1, L2HGDH, LARS1, LOC102724023, LOC102724594, LONP1, LUC7L2, MB, ME1, MEA1, METTL26, MIEN1, MIF, MINDY3, MRPL1, MRPL24, MRPL38, MRPL41, MRPL47, MRPL57, MRPL9, MRPS2, MRPS24, MRPS25, MRPS9, MSX2, MTPN, MTX3, MVD, MVK, MZT1, MZT2B, NAGK, NAPRT, NCBP3, NDUFA13, NDUFV3, NME1-NME2, NMI, NOL3, NONO, NOTCH3, NRGN, NUDT14, NUDT15, NUDT5, NUMA1, OGA, OGDH, OXA1L, PAAF1, PABIR2, PAFAH1B2, PAFAH1B3, PAICS, PCMT1, PDE4DIP, PDXK, PDZD11, PEBP1, PEPD, PHF6, PKIA, PLIN3, PNPO, PPCDC, PPM1A, PPM1B, PRDX1, PRSS8, PSMB4, PSME1, PSMG1, PTMS, PTPN23, PTPRF, PYCARD, QNG1, QPRT, QSOX2, RAB7A, RABEP1, RMDN3, RPAP1, RPL18, RPL18A, RPL24, RPL36A, RPL37, RPS17, RPS23, RPS6, S100A6, SCAF1, SDF2, SEC61A1, SEPHS2, SH3BGRL, SH3BP5L, SLC39A14, SMYD5, SOD1, SORT1, SPR, SQOR, SRM, SSR4, STARD10, STARD5, STAT2, SYNGR3, TAPBPL, TECR, TFB2M, TFF3, TIMM23, TMEM33, TMPO, TMTC3, TP53I3, TPD52, TPI1, TPK1, TSFM, TSTD1, TUBB2A, TXN, TXNDC5, UBE2G1, UGT1A6, UNC119B, VPS52, WDR44, YES1, YJU2
Column: 13046_2023_2641_MOESM5_ESM.xlsx-DEP_MCF7_3D_FBS_low_vs_2D-Protein_ID
Caption: absolute log2 |FC|> 1 and a p-value < 0.01, we identified a total of **5**  Additional file 5: Table S5. Proteomic data

Paper: PMC10031988
